Source: Rummagene, which extracts columns of genes from supplementary tables. Genes are given as human symbols even where the study used another organism, and not in the table's order.

Genes (17): HNRNPM, YWHAQ, SQSTM1, EPS15L1, RPS23, RPL27, ASS1, KRT19, CTTN, RPL18A, RPS16, RPS9, AFG2A, PGAM5, PABPC3, MCUR1, RPL18
Column: 41420_2021_783_MOESM3_ESM.docx-0-Gene_Names
Caption: LUC7L2 antibody. Mass spectrography identified 17 potential proteins that might interact with LUC7L2 (Table S**3**)  Table S3

Paper: PMC8671510
